Paper: PMC9651868
Source: Rummagene, which extracts columns of genes from supplementary tables. Genes are given as human symbols even where the study used another organism, and not in the table's order.

Column: pnas.2202370119.sd01.xlsx-Feuil1-Gene_Target
Genes (255): AGER ALOX12 ALOX15 ALOX5 AREG ARG1 ATF2 BCL2L1 BCL6 BIRC2 BORCS8-MEF2B C1QA C1QB C1R C1S C2 C3 C3AR1 C4A C5 C6 C7 C8A C8B C9 CCL11 CCL13 CCL16 CCL17 CCL19 CCL2 CCL20 CCL21 CCL22 CCL23 CCL24 CCL3 CCL4 CCL5 CCL7 CCL8 CCR1 CCR2 CCR3 CCR4 CCR7 CD163 CD4 CD40 CD40LG CD55 CD86 CDC42 CEBPB CFB CFD CFL1 CLTC CREB1 CRP CSF1 CSF2 CSF3 CXCL1 CXCL10 CXCL2 CXCL3 CXCL5 CXCL6 CXCL8 CXCL9 CXCR1 CXCR2 CXCR4 CYSLTR1 CYSLTR2 DAXX DDIT3 DEFA1 ELK1 FASLG FLT1 FOS FXYD2 GAPDH GNAQ GNAS GNB1 GNGT1 GRB2 GUSB HDAC4 HIF1A HLA-DRA HLA-DRB1 HMGB1 HMGB2 HMGN1 HPRT1 HRAS HSH2D HSPB1 HSPB2 IFI44 IFIT1 IFIT2 IFIT3 IFNA1 IFNB1 IFNG IL10 IL10RB IL11 IL12A IL12B IL13 IL15 IL17A IL18 IL18RAP IL1A IL1B IL1R1 IL1RAP IL1RN IL2 IL21 IL22 IL22RA2 IL23A IL23R IL3 IL4 IL5 IL6 IL6R IL7 IL9 IRF1 IRF3 IRF5 IRF7 ITGB2 JUN KEAP1 KNG1 LIMK1 LTA LTB LTB4R LTB4R2 LY96 MAFF MAFG MAFK MAP2K1 MAP2K4 MAP2K6 MAP3K1 MAP3K5 MAP3K7 MAP3K9 MAPK1 MAPK14 MAPK3 MAPK8 MAPKAPK2 MAPKAPK5 MASP1 MASP2 MAX MBL2 MEF2A MEF2C MEF2D MKNK1 MMP3 MMP9 MRC1 MX1 MX2 MYC MYD88 MYL2 NFATC3 NFE2L2 NFKB1 NLRP3 NOD1 NOD2 NOS2 NOX1 NR3C1 OAS2 OASL OXER1 PDGFA PGK1 PIK3C2G PLA2G4A PLCB1 PPP1R12B PRKCA PRKCB PTGDR2 PTGER1 PTGER2 PTGER3 PTGER4 PTGFR PTGIR PTGS1 PTGS2 PTK2 RAC1 RAF1 RAPGEF2 RELA RELB RHOA RIPK1 RIPK2 ROCK2 RPS6KA5 SHC1 SMAD7 STAT1 STAT2 STAT3 TBXA2R TCF4 TGFB1 TGFB2 TGFB3 TGFBR1 TLR1 TLR2 TLR3 TLR4 TLR5 TLR6 TLR7 TLR8 TLR9 TNF TNFAIP3 TNFSF14 TOLLIP TRADD TRAF2 TREM2 TSLP TUBB TWIST2 TYROBP

Column: pnas.2202370119.sd02.xlsx-Feuil1-Adults_Row_Data; pnas.2202370119.sd02.xlsx-Feuil1-Unnamed_3; pnas.2202370119.sd02.xlsx-Feuil1-Unnamed_6; pnas.2202370119.sd02.xlsx-Feuil1-Unnamed_9
Genes (150): ALOX15 ALOX5 AREG ATF2 BCL2L1 BCL6 BIRC2 C1R C1S C2 C3 C4A C5 C6 CCL17 CCL20 CD4 CD40 CD55 CDC42 CEBPB CFB CFD CFL1 CREB1 CSF1 CXCL1 CXCL10 CXCL2 CXCL3 CXCL5 CXCL6 CXCL8 CXCR2 DAXX DDIT3 ELK1 FOS GNAQ GNAS GNB1 GRB2 HDAC4 HIF1A HLA-DRA HLA-DRB1 HMGB1 HMGB2 HMGN1 HRAS HSH2D HSPB1 IFI44 IFIT1 IFIT2 IFIT3 IL10RB IL12A IL18 IL1R1 IL1RAP IL1RN IL23A IL6R IL7 IRF1 IRF3 IRF5 IRF7 JUN KEAP1 LIMK1 LTB4R LTB4R2 MAFF MAFG MAFK MAP2K1 MAP2K4 MAP2K6 MAP3K1 MAP3K5 MAP3K7 MAP3K9 MAPK1 MAPK14 MAPK3 MAPK8 MAPKAPK2 MAPKAPK5 MAX MEF2A MEF2D MKNK1 MMP9 MX1 MX2 MYC MYD88 NFATC3 NFE2L2 NFKB1 NOD1 NOD2 NOS2 NOX1 NR3C1 OAS2 OASL PDGFA PLA2G4A PPP1R12B PRKCA PRKCB PTGER2 PTGER4 PTGFR PTGS2 PTK2 RAC1 RAF1 RAPGEF2 RELA RELB RHOA RIPK1 RIPK2 ROCK2 RPS6KA5 SHC1 SMAD7 STAT1 STAT2 STAT3 TCF4 TGFB1 TGFB2 TGFB3 TGFBR1 TLR1 TLR2 TLR3 TLR4 TLR5 TLR6 TNFAIP3 TOLLIP TRADD TRAF2 TSLP

Column: pnas.2202370119.sd02.xlsx-Feuil1-Children_Row_Data
Genes (150): ALOX12 ALOX15 ALOX5 AREG ATF2 BCL2L1 BCL6 BIRC2 C1R C1S C2 C3 C4A C5 C6 CCL17 CCL20 CCL5 CD4 CD40 CD55 CDC42 CEBPB CFB CFD CFL1 CREB1 CSF1 CSF3 CXCL1 CXCL10 CXCL2 CXCL3 CXCL5 CXCL6 CXCL8 CXCR2 CXCR4 CYSLTR1 DAXX DDIT3 ELK1 FOS GNAQ GNAS GNB1 GRB2 HDAC4 HIF1A HLA-DRA HLA-DRB1 HMGB1 HMGN1 HSH2D HSPB1 IFI44 IFIT1 IFIT2 IFIT3 IL10RB IL12A IL15 IL18 IL1A IL1B IL1R1 IL1RAP IL23A IL6R IL7 IRF1 IRF7 ITGB2 JUN KEAP1 LIMK1 LTB4R LTB4R2 LY96 MAFF MAFG MAFK MAP2K4 MAP2K6 MAP3K1 MAP3K5 MAP3K7 MAP3K9 MAPK1 MAPK14 MAPK8 MAPKAPK2 MAX MEF2A MEF2D MKNK1 MMP9 MX1 MX2 MYC MYD88 NFATC3 NFE2L2 NFKB1 NOD1 NOD2 NOS2 NOX1 NR3C1 OAS2 OASL OXER1 PDGFA PLA2G4A PPP1R12B PRKCA PTGER2 PTGER3 PTGER4 PTGFR PTGS2 PTK2 RAF1 RAPGEF2 RELA RELB RHOA RIPK1 RIPK2 ROCK2 RPS6KA5 SHC1 SMAD7 STAT1 STAT2 TCF4 TGFB1 TGFB2 TGFB3 TLR1 TLR2 TLR3 TLR4 TLR5 TLR6 TNFAIP3 TOLLIP TRADD TRAF2 TSLP

Column: pnas.2202370119.sd02.xlsx-Feuil1-Unnamed_15; pnas.2202370119.sd02.xlsx-Feuil1-Unnamed_18; pnas.2202370119.sd02.xlsx-Feuil1-Unnamed_21
Genes (161): ALOX12 ALOX15 ALOX5 AREG ATF2 BCL2L1 BCL6 BIRC2 C1R C1S C2 C3 C4A C5 C6 CCL17 CCL20 CCL5 CD4 CD40 CD55 CDC42 CEBPB CFB CFD CFL1 CREB1 CSF1 CSF3 CXCL1 CXCL10 CXCL2 CXCL3 CXCL5 CXCL6 CXCL8 CXCR2 CXCR4 CYSLTR1 DAXX DDIT3 ELK1 FOS GNAQ GNAS GNB1 GRB2 HDAC4 HIF1A HLA-DRA HLA-DRB1 HMGB1 HMGB2 HMGN1 HRAS HSH2D HSPB1 IFI44 IFIT1 IFIT2 IFIT3 IL10RB IL12A IL15 IL18 IL1A IL1B IL1R1 IL1RAP IL1RN IL23A IL6R IL7 IRF1 IRF3 IRF5 IRF7 ITGB2 JUN KEAP1 LIMK1 LTB4R LTB4R2 LY96 MAFF MAFG MAFK MAP2K1 MAP2K4 MAP2K6 MAP3K1 MAP3K5 MAP3K7 MAP3K9 MAPK1 MAPK14 MAPK3 MAPK8 MAPKAPK2 MAPKAPK5 MAX MEF2A MEF2D MKNK1 MMP9 MX1 MX2 MYC MYD88 NFATC3 NFE2L2 NFKB1 NOD1 NOD2 NOS2 NOX1 NR3C1 OAS2 OASL OXER1 PDGFA PLA2G4A PPP1R12B PRKCA PTGER2 PTGER3 PTGER4 PTGFR PTGS2 PTK2 RAC1 RAF1 RAPGEF2 RELA RELB RHOA RIPK1 RIPK2 ROCK2 RPS6KA5 SHC1 SMAD7 STAT1 STAT2 STAT3 TCF4 TGFB1 TGFB2 TGFB3 TGFBR1 TLR1 TLR2 TLR3 TLR4 TLR5 TLR6 TNFAIP3 TOLLIP TRADD TRAF2 TSLP
